Paper: PMC13763536
Source: Rummagene, which extracts columns of genes from supplementary tables. Genes are given as human symbols even where the study used another organism, and not in the table's order.

Column: v1.xml-Table_A2-Gene
Genes (9): TLR4 IL10 SOD1 IL6 STAT1 CAT NQO1 IRF1 HMOX1
